Paper: PMC6683482
Source: Rummagene, which extracts columns of genes from supplementary tables. Genes are given as human symbols even where the study used another organism, and not in the table's order.

Column: 12711_2019_Article_477.nxml--Functional_gene_name
Caption: important economic trait among the breeding objectives and outweighs even growth and carcass traits [**1**]  Reported allele frequencies for recessive haplotypes in both dairy and beef cattlePIRM/UBE3BRPAP2MYH6SNAPC4RPIAEXOSC4MED22TUBD1SLC2A2SUGT1–SDM/SPASTSMA/KDSR(FVT1)Weaver/PNPLA8Brachyspina/FANCIAPAF1SMC2GARTTFB1MBLAD/ITGB2CVM/SLC35A3DUMPS/UMPSCWC15OBFC1PFASSLC37A2ANXA10GEMIN2ZFAT
Genes (16): ANXA10 CWC15 EXOSC4 GEMIN2 MED22 MYH6 PFAS RPAP2 RPIA SLC2A2 SLC37A2 SNAPC4 STN1 SUGT1 TUBD1 ZFAT
